Paper: PMC9967988
Source: Rummagene, which extracts columns of genes from supplementary tables. Genes are given as human symbols even where the study used another organism, and not in the table's order.

Column: toxins-15-00135.nxml--Atom
Caption: were analyzed, establishing a possible structure–activity relationship for AFB1 and its biosynthetic precursors; see **Table 1**  Some INDO atomic charges q and Wiberg bond indices p (in electrons, e−) for AFB1. Data from Ref. [35]O1C2C3C4C5C6
Genes (5): C2, C3, C4A, C5, C6
